Source: Rummagene, which extracts columns of genes from supplementary tables. Genes are given as human symbols even where the study used another organism, and not in the table's order.

Genes (93): MDM2 STAG2 PDGFRA SMAD4 PRDM1 ZFP36L1 CDKN1B MYC MAP3K1 EGFR KRAS SMARCA4 ESR1 BRAF RUNX1 GATA3 PREX2 NRAS XBP1 NCOR1 ECT2L FBXW7 ZNF703 PIK3R1 KMT2C ZNF217 MLH1 ATRX BRCA2 CDKN2B AXIN1 CCND3 CCNE1 PALB2 NOTCH1 PBRM1 AKT1 PTEN RHOA IGF1R FGFR2 NF2 APC CREBBP CDK6 ERBB3 BCOR FOXA1 ATR ERCC4 CNOT3 GNAS RB1 CBLB SPEN CIC KDM6A DNMT3A MAP2K4 TBX3 PIK3CA PHF6 CASP8 MEN1 HRAS TP53 ARID1B NF1 USP9X CBFB TET2 ASXL1 FGFR1 ERBB2 AKT2 SF3B1 PMS2 CDKN2A MED23 BRCA1 BUB1B NOTCH2 CUX1 STK11 ARID1A SETD2 CDH1 FOXP1 CCND1 ATM MSH2 AFDN CTCF
Column: 41467_2023_39996_MOESM5_ESM.xlsx-Supplementary_Data_4-Supplementary_Data_4_List_of_driver_genes_used_to_investigate_the_association_of_genomic_alterations_with_BMI

Genes (72): AKT2 ATR RUNX1 PRDM1 BCOR SETD2 RHOA MAP3K1 MAP2K4 TET2 CBFB GNAS STK11 SPEN CTCF ATM TBX3 EGFR CASP8 AXIN1 CDKN1B ESR1 FOXA1 PREX2 APC CUX1 AKT1 CDKN2A ERBB2 BRCA1 NOTCH1 NOTCH2 MEN1 USP9X ASXL1 CIC HRAS ECT2L SF3B1 ZFP36L1 FGFR2 STAG2 ARID1B ERBB3 SMARCA4 CDH1 TP53 PHF6 PIK3CA NCOR1 ATRX NF2 KRAS BRCA2 CNOT3 SMAD4 RB1 ARID1A BRAF PTEN GATA3 MED23 PIK3R1 FOXP1 KDM6A DNMT3A MLH1 NF1 MSH2 FBXW7 ERCC4 PBRM1
Column: 41467_2023_39996_MOESM5_ESM.xlsx-Supplementary_Data_5-Unnamed_7

Genes (23): KDM6A CDH1 FOXA1 RUNX1 MAP2K4 PIK3CA AKT1 MAP3K1 TBX3 NF1 CBFB ARID1A TP53 RB1 ERBB2 GATA3 NOTCH1 ERBB3 SF3B1 CTCF PIK3R1 NCOR1 PTEN
Column: 41467_2023_39996_MOESM5_ESM.xlsx-Supplementary_Data_7-Unnamed_1

Genes (8): ERBB2 GATA3 TP53 AKT1 AHNAK PIK3CA SF3B1 AHNAK2
Column: 41467_2023_39996_MOESM5_ESM.xlsx-Supplementary_Data_8-Unnamed_1

Genes (32): FGFR2 CDK6 CCND1 AKT2 ESR1 PTEN NCOR1 CDH1 CDKN2A MYC KRAS DNMT3A CDKN2B FGFR1 PDGFRA MAP2K4 IGF1R CCNE1 CCND3 SMAD4 MAP3K1 AKT1 RB1 NF1 TP53 BRCA2 PIK3CA ZNF703 EGFR ERBB2 ZNF217 MDM2
Column: 41467_2023_39996_MOESM5_ESM.xlsx-Supplementary_Data_9-Unnamed_1; 41467_2023_39996_MOESM5_ESM.xlsx-Supplementary_Data_10-Unnamed_1

Genes (2036): S100A6 KLHDC2 GJA1 ANXA1 MORF4L2 GEM CXCL11 IL4R ATP5MC1 IL34 IFITM1 SRSF5 STAU1 PDGFC RERG TCEAL8 CD55 MARCO PA2G4 ANPEP CTSK NDUFV1 CARD16 REL COX5A RPL4 ADM STMP1 PON2 MIF MZT2B KLRC1 COL3A1 TMC5 SMARCB1 PLXND1 HVCN1 SDHAF3 PHGR1 UNC93B1 IL15RA SEC11A SELENOH ZNF331 SMIM3 MSR1 RAB24 MT2A HAPLN3 RHEX INSR NARF G3BP1 TM4SF1 CHI3L1 CD83 RPL12 C6orf62 ACP5 NIBAN1 SEC61G LAMP1 RSAD2 LRRC26 STK17A FAIM SKIC8 EHMT2 SH3BGR CBLC BBLN GBP5 FN1 HLA-F FUS CIITA OASL MEA1 PRRC1 RAC3 COMMD6 POLR2I IFI35 DSG3 GBP4 GPR65 MARCHF1 PLEKHG1 YWHAB EDEM1 SMARCC2 ZNHIT1 NEK1 TBC1D10C RTRAF HDC WASF2 H1-2 NIT1 SQOR DIPK2A APOL6 RTN3 FXYD1 STK10 YWHAE EVI2B IFI44 MXRA5 PAPOLA JAK1 EIF3A AKAP9 JCAD FKBP4 RRBP1 SLC39A13 SIGIRR MT-ND4L CRIM1 CLIC3 VTCN1 PSMA1 NUP210 HLA-DMA IFI44L TWIST1 ACTN4 NMB C11orf98 MT-ND2 TSC22D1 KTN1 KRT10 CDKN1B DRAP1 H3-3B NKG7 VCP SUMO3 PRDX5 UBXN1 CXCL8 MX2 SERPINH1 EFCAB14 ADAM12 RPL23 SIGLEC6 CCL4L2 TDO2 PHLDA1 FNDC3B SPTBN1 IL6ST TAPBPL JMJD1C MYO9B VPS28 WFDC2 CAND1 ALOX5AP NBEAL1 MCL1 DDX5 PARVA SNCG SLITRK6 ST13 AIDA IRF1 NR2F2 TMEM213 PSMB6 KRT6B MT1E SAMHD1 HS3ST1 TUSC3 LAMA4 UGP2 WDR45 CHN1 PALLD ZBTB7A LMBRD1 CREBRF RSBN1L PSMB2 SLC1A3 MRPS22 RPL18 IGFBP4 GPX3 LPCAT2 PTPRCAP TCEAL4 GRP NOX4 SSR3 SLC25A37 CHPF GJB2 CALM1 CAVIN1 DERL3 SOCS3 HSP90AB1 COL5A2 RBM5 LGALS3 RBP1 SCO2 EPSTI1 TLE5 CORO1A NFIB ERGIC3 ERRFI1 TOM1 SUMF1 HLA-DMB RHOC AZGP1 TFF3 TRIM44 CADPS ARPC1A CTSH HIKESHI BANF1 H2AC19 IDS SLC2A3 PFN1 LY86 ACTG2 NTRK2 RPS18 NGRN PLAC8 PCOLCE IRF7 FOS GNB4 TDRD3 TPM4 SLIRP GUCY1A1 BTF3 PROCR PSMB8 MYL9 CTSS CYP4X1 TTYH1 TRIM29 MARVELD1 KLK5 NAIP SERPINE1 NDUFC2 BAG6 IGFBP7 DEGS2 RAMP3 CELF2 LEPROT EIF3I CCT2 SQSTM1 ATP6V1G1 DBR1 FOXP1 CD52 ITPRIPL2 TXN EIF3E PROM1 ELMO1 NR2F1 PHB2 PRDX2 DDX3X AHCY SEPTIN1 MT-CO2 RPS6 HSPB6 IFNAR2 TFEC RACK1 LAMTOR4 KRT15 SERBP1 CD37 DNAJB6 BEX2 MAN1A1 TNFRSF1B CEP70 TRAF7 IFNG NDUFA9 RPS11 EIF3L H4C3 HMGB1 LGALS9 MMP7 METRN HNRNPF ATP5MF PTPRC ATP5MK MAP3K20 NRP2 EIF4A3 MSMB TPST2 RBPJ VPREB3 BCAT1 HM13 PLEC PRR4 RPL22L1 BSG YWHAQ UBA52 MAP3K5 CX3CL1 NT5C3A ECM1 CARHSP1 EDIL3 LHFPL2 CYB5A DPH3 IGBP1 CBR3 RBM39 IFI6 COX4I1 DEFB1 NAA10 SEC24A CRYAB TCEAL9 HBB KIAA1217 GSTM3 CXCR5 SOD3 SYNM TUBA1A FGL2 C12orf57 COXFA4L3 XIAP HLA-B KLF6 RUBCNL ANKRD28 SPCS1 PTDSS1 RPS27L PTPRK ZNF703 PCSK1 ISLR XAF1 TIMP2 ARF6 DYNLL1 FNBP1 SPCS2 SLC20A1 EML4 ZKSCAN1 IVNS1ABP NFYB SEPTIN9 P2RY14 SLC71A2 NR3C1 FOLR1 ISYNA1 PTPRG WDR83OS GASK1B RPS19 CLIC4 ATP6V1B1 IKBKB USP18 CCND1 SEL1L ANXA6 RPS26 ERO1A SPCS3 TCF12 PRRX1 PRKAR1A DSTN YBX3 LPP AOAH SMIM19 MAP3K8 OAZ1 RPL24 ABHD2 BACH2 HNRNPA1 LDHB FXR1 RPL27A FGFR1OP2 CLNS1A RPS20 PYGL FAR2 TAT RAB11FIP1 ARSA BTN3A1 S100A4 UGDH SPARC BTN3A3 TAGLN EDN2 MYL12A CD38 KIF13B CRIP1 KAT6B ACSL1 CD72 APBB1IP SLC39A1 ANKH RPS7 TMEM154 EWSR1 COX17 CD151 LAPTM4A NCF4 HSPA1B SDC2 TTLL4 AKR1C3 ACTA2 CD48 SYNPO TRAF3IP3 NAPA WARS1 CEMIP PRDM1 GLT8D2 DHRS2 BST2 SEC14L2 CXCL14 ELF3 SH3BGRL3 SELENOM AGR3 VPS13C APOC2 NAV1 YIPF3 CASP4 SLAMF7 TPM1 SHFL JCHAIN FBXW5 WDFY2 COX7B CRISPLD2 CXCL12 IL33 COL16A1 NECTIN2 SUB1 SNRPB CPEB4 COL6A3 TMEM167A HOOK3 MAGED2 FGFBP2 AK2 FLNA GPAT4 PFKP CTDSP2 PSMG1 CSRP2 CD99 HLA-DQA2 MAT2B CDV3 LAMTOR1 RAC2 DDX60 CSTB DNAJC19 S100A11 EID1 IFITM2 PRRC2A MMP2 PTS VWA1 ENAH CCL4 SULF1 DAB2 KRT8 MEF2A NIT2 COX7A1 CCN2 FRMD6 ELF2 BGN FHL2 ACTR3 APRT GAS6 PBX1 EMILIN2 TMEM126B MRC2 RALGAPA1 RHEB LRRC28 RPS4X SLC5A6 AP1M2 ACSL4 SFT2D2 RAC1 GLIPR1 KCNJ3 RSRP1 GLRX RPS2 TSPYL2 RPL18A MGAT4A UBE2D2 SRSF11 PRKDC GRB14 CYBRD1 RSL24D1 AP2B1 CMPK2 PHC2 COL15A1 UCK2 ZCCHC7 RAF1 BLVRA RPS12 NUPR1 ANTXR2 SAMD9L NNMT PIK3AP1 HCLS1 ITGA11 CHURC1 CNIH1 CDH11 MAPK1 CUL1 EZR DCBLD2 TBL1XR1 ADAMTS2 BLK CKAP4 TNFSF13B NOVA1 NUPR2 RNF145 NFKBID RAB6A PPP1R1B POLB NOP58 RGCC TINAGL1 SSR4 PCBP2 HEBP1 ARF3 TIMP1 NUCB2 ADIRF PLS3 PRSS8 MARCKSL1 PKIG NAA38 ENG PARP9 CHPT1 EEF1D TCF4 GABRP CCL5 COL1A2 KYNU RASGRP2 FKBP11 WBP11 ALOX5 DDT CMTM7 H3-5 KCNC2 CCT8 XRN1 SH3BP5 CALD1 STOM LIMA1 KIF26B HLA-C RPL7 EPHX1 ZFP36L1 LRRFIP1 GREB1 KRT18 ACTL6A DSE FXYD5 ATP6V0A2 H2AZ1 ME1 YWHAZ MMP14 PPDPF HSPA1A C19orf53 FABP4 PLAT IDH2 RPL31 SPHK1 DPYSL3 AKR7A3 RPS17 CFB AK3 C12orf75 NTN4 SGCB GPR174 PSAP NPM1 MDFIC CIMAP1B GPAA1 CXCL2 RAN IGFBP2 USP48 HLA-A DEPP1 IGFBP5 HMGB2 SCGB2A1 EMILIN1 GALNT1 PARP15 BUB3 HLA-DPB1 HMGCS2 TCL1A PRPF8 RPL3 SFN MOXD1 EIF4G1 YWHAH PTMA UCP2 HLA-E RGS10 PPP2R5E MRPL2 SMIM29 SNAI2 ARF5 TSC22D3 RPL9 LUM VEGFA CDH1 ACAN TRPS1 GABARAP RPL7L1 RPS6KB1 RASGEF1B UBE2B PTP4A2 PTK7 EIF3D ARID5B CD53 STX3 ANP32B P2RX1 COA3 TIMP3 CAPG IKZF3 MRPS30 TMEM134 ROMO1 NOP53 PDGFRB LIMD2 GPI MFAP5 LTAP1 TXNIP TRIR ATP5MJ CTNNBL1 PARP8 S100B ARHGAP29 TRAPPC5 FIBIN ARHGAP4 GAPT HNRNPA2B1 CD74 TAPBP SNX2 CD1C GNLY MDM2 GSTP1 SRSF7 RAB8B APOBEC3A ADH1B TPRG1 EVL PFDN2 FCMR CEMIP2 ALDOA CD22 LYN AREG DAZAP2 CAPN2 RPL13 SMIM22 CALB2 SH3BGRL TMEM176A H2AJ EEF1A1 SCGB1D2 PRDX4 SMS SERPINB9 NT5C AK1 CHI3L2 CCL20 IFI27 MRPL36 ID2 PSMB9 NF1 GAPDH TMEM50A HLA-DPA1 NHERF1 XRCC6 SUSD3 RPSA SNX3 PGGHG FKBP5 RPS29 TSPAN6 IFNGR2 CD79A ZFP36 SAP18 ABLIM1 RAB31 PLPP2 LMO4 MYL12B PLXNC1 IRF8 ST3GAL1 SEPHS2 NEDD8 IER3IP1 THBS2 SELENOW NCOR2 BCL11A FNBP4 IFIT3 IL16 RGS19 RPS25 PLXDC2 NDRG2 FCHSD2 CALR MAN2B1 MT-ND5 CENPX WNT2 LTC4S NPTN PTP4A3 PDIA4 PDE7A PIK3CB FBXW7 SLC25A6 AKR7A2 CD44 RPL22 DCPH1 MNDA DLX5 FGF7 ELF5 GNAS TSN NME2 STRAP SOD2 RPL13A PNRC1 RAB7A CD14 XCL1 RPL28 ITGAV TBX3 TMSB10 DSP RPL11 SCPEP1 RPS21 GNS POLR2L ATP1B1 JAK2 S100A1 PDE4B IFIT1 VDAC3 PLEKHO1 SSH2 RALGPS2 LTBR ARPC3 MFGE8 COL4A1 SYNGR1 S100A16 PPP1R16B STAT1 XBP1 MPZL2 PAM PKM TFPT LAPTM5 PCM1 BANK1 JAG1 ECSCR SMIM14 CNPY3 RARRES2 CEP350 CKB SEC62 KRT23 ERGIC2 ARHGEF1 MRPL41 PDCD1 GRIA2 MT-CO3 GOLGA7 DOCK9 RPL37A CHRDL2 PKD2 ERLEC1 ADK CPB1 SYNGR2 SLC38A1 ZNF683 RHOD UBAC2 PKP1 IGFLR1 SPAG9 SERPINB5 WIF1 PDXK RAP1B MMRN2 AFAP1 TAF1D COL6A2 ADGRL4 KLK8 SF1 DAD1 SLC7A2 ZC3H11A RPS3A PGRMC1 CRIP2 RPL10 RAB5C PPP1R15A GLO1 ATG5 GPR183 LY96 RNF213 FCRLA COX20 PAXX HSPH1 CAMK1D CCNC FGD2 POSTN MOSPD3 MCF2L DAP CLINT1 XPOT EMC10 SERINC2 OPTN KLK6 MBD4 CFH NPC2 LRRK2 SDF2L1 A2M TESC SP140 RPS10 IL1R1 ADAM28 PLPBP COL13A1 SPIB ITM2B SNRPE MSLN EPYC MRPL14 CD68 GCH1 SARAF F11R COX5B ARMH1 TFPI2 IFT122 PPP1R14B ZNF385D CREB3L2 PPP1CC FKBP2 FYRD1 FAM162A OMD EEF2 CCNP EFEMP1 QRSL1 G0S2 TNFRSF13B CLDND1 HTATSF1 CKLF PIK3R6 NDUFA13 EIF3K SEC61B STX7 ATP5ME CAMLG RPS5 CDC50A CIB1 CCDC25 CCL3L1 RIC3 LONP2 SNX10 PLAAT4 RPS14 TMEM165 MT-ND3 IL32 PI15 AFF3 COPS9 TM9SF2 COX6B1 PODN NDUFA11 CHGB HILPDA APOC1 SLX9 MFAP2 QDPR ADAR HDAC1 ANXA5 MAGEA3 DST CAPZB SHROOM1 MSN ADD3 SPOCK1 POLR2J SELENOS TMEM45A C3 ANKRD22 RPL35 MEF2C LLPH SYAP1 MRAS TNC TXNDC5 S100A13 KCNMA1 SAMSN1 ELL2 CEBPD PTPRA RPL15 CHMP5 DUSP1 SORL1 COXFA4L2 PICALM PDCD10 ANGPTL2 ZEB2 KLK7 PIP HTRA1 SPTLC2 PPP1R18 EIF2S2 STARD10 MAP3K2 SVIP DNAJB9 DCTN3 EIF3C FCGR3A PHF20 MB GOLM1 SLC40A1 EPAS1 PABPC1 MYLK TJP1 BTG1 RPL36 SERPINB1 SDCBP BASP1 RNPS1 CEBPB NFKBIA LSM5 MYCBP2 HINT1 POP7 MT-CO1 ARPC2 MYBPC1 NID1 HLA-DRB1 POLD2 ANKRD44 TAP1 FYB1 KLK11 PGAM1 HLA-DRA HDLBP TOMM7 FAM107A IFIT2 FAM3B TACSTD2 LILRA5 ARMC8 ITGB1 CASP1 CCDC3 DUSP6 PPP1CA PXDN FTH1 APOD RPL10A H3-3A EIF2AK2 PRKCB PDPN SNRPC LTO1 TM7SF3 LMO7 FCER2 MUC5B NFKBIZ RPLP1 HSP90AA1 CCDC12 RPS3 IRAG2 CIRBP IL13RA1 CCL7 JUN MZB1 PRKACB HCFC1R1 SEC11C SNX29 TIMM8B GPM6B EIF2S3 MMP11 PRDX1 IRF2BP2 ZNF428 ASCL1 WWP2 PYDC1 COL10A1 ARPC1B CTSD LARP6 SIGLEC1 FASN CTTNBP2 KRT14 ABHD14B SLA ANXA11 B2M SWAP70 PEBP1 C6orf132 MEAF6 MIEN1 TRH BIRC3 MOCS2 GBP1 CXCL10 MYL6 HSPD1 TYMP SULF2 CALML3 KDELR2 CUTA CD81 LRP1 TXNDC11 LSM3 NAPSA RIGI ARHGAP30 MT-ATP6 CRYBG1 RPL39 C19orf33 HNRNPA1L2 DDR1 PNN GIMAP1 PI16 OSBPL8 IRS2 HGSNAT VAT1 FUNDC2 SELL SPOCK2 ANTXR1 PRRC2C SGIP1 WAS CLDN4 RBKS HOPX CYB561 MDK SMC6 FLI1 HES1 UBE2J1 GPX1 H2AC25 BCAS4 IFITM3 UBE2A HSPA8 COTL1 MX1 VCAN MINDY2 SELENOK VIM ALDH9A1 ITGB2 RPL6 PNISR NKD2 PSME2 PEAK1 KRT86 CRTAP MAOB IFI16 MACROD1 CYBA CDKN1A SMCO4 SYK PKIB ARID4B UQCRHL PDLIM4 STMN1 PTCH2 MYH11 SKP1 LRRC15 STEAP2 PFDN5 UGCG RPS13 FBN1 MT1G ARL6IP1 CALML5 RPL34 LILRB1 RASA4 SERHL2 MANF FOXO1 TMEM256 SESN3 MS4A1 CYYR1 HYAL2 GNA13 MED13L DCN ITGB5 NAMPT DDX6 DUSP2 CD300E AP1S2 SLC15A4 MTHFD2 HOXA9 CYBB NDRG1 PECAM1 EIF4EBP1 IMPDH2 LCN2 MUC1 GYPC FDCSP TMEM131L CYP1B1 FKBP1A SKIL HEPH CLEC3A ERP29 COMMD1 TNFRSF13C COL8A2 RPL8 EEF1B2 TRIM22 LTBP2 TTC14 TAGLN2 APOBEC3B C1S TPM2 ITGA6 FPR3 MGST1 RPL5 SERPINA3 RBIS F3 FAU ETV1 CAPNS1 C5orf46 SRSF8 ACTG1 FOXO3 KRT7 RPS9 ANAPC11 HSPB1 PEX39 CAPN7 PHACTR1 RBBP7 ATP5F1E CDC42SE2 EPC1 TMX1 SLPI TOB1 MPC2 ATF3 COLEC12 GPSM2 CYB5R3 EIF1 RPS27 TCF25 CAPZA1 THY1 CPVL DCLK1 CRABP1 RP2 CLU LHFPL6 GZMK PODXL CXCR4 PTGIS TCEAL3 SF3B2 SNX20 TGFBI RABAC1 RPL21 LASP1 ELOVL5 PLPP3 RET SLC38A2 TMEM119 PLD3 PPIB PARP14 CSNK2B NENF CD24 MARCKS NPW COBL COL18A1 LRIG1 CRABP2 NDUFB2 UBA7 SLC30A8 COPB2 LTF ERP27 AGR2 HLA-DQA1 SLC44A1 SON DBI KLRD1 ANKRD10 RBM8A TMBIM4 PADI2 NDUFB1 LAMC1 IL33R PDE4D COL5A1 NBL1 ASAH1 ZMAT3 BACE2 IMP3 COL8A1 MTUS1 RPL14 PCSK7 DNAJC1 RHOH NMI LBH CHCHD10 PGK1 CCL2 JUP TMEM258 LPAR6 TMEM230 HPSE METTL26 LRRC8A TENT5C NMT1 SERTAD4 P4HB COL19A1 FAM107B UBE2N CWC15 MTDH ASPN FBLN2 TRIM28 NUDT3 FBXO32 CD164 AKAP13 UBE2V1 ITM2A DDOST OCIAD2 NIBAN3 GGCT TXNDC15 SCGB2A2 EN1 ISG15 LDLRAD4 CCR1 SEC63 THBS1 PTHLH MALL PDIA6 CTSL CD69 CTHRC1 FAM120A BNC2 TMEM35B YTHDC1 PARP1 CRELD2 GEMIN8 LIME1 PEG10 RPN2 COX6C ARHGAP15 CD33 PRELP RPL26 PSMA3 RPS15A DTX3L TMEM255B VAMP5 S100A7 FCRL5 RPL19 TSPAN13 TMSB4X HADHA CD19 CFL1 APOE TRAM2 JUNB SNX5 TUBB ZNFX1 COL9A2 SERPING1 S100A8 ZFP36L2 CCDC80 RPL29 WIPI1 TRAF5 TPI1 TAOK1 PLEKHF2 PDK1 ACAP1 HSH2D SSPN HERC5 BTK STAT2 GMFB FCER1A RANBP9 CORO1B TMBIM6 IL1RN SRGN FXYD3 WSB1 TSPO EMP1 PHLDA2 ATOX1 F13A1 ALOX15B PRSS23 CDK4 ICOS UBD MYDGF COL12A1 PTPN22 S100A14 RPL38 ABCA1 RNF130 PLP2 TTC3 RNASE1 WAC EIF5A CXCL9 CD2 SEPTIN7 EIF4A1 ENO1 RBM3 DOCK8 NCF1 COX6A1 RHOB NR4A1 CSRP1 CENPW CTTN ESM1 LY75 MT-ND1 CTSC CTSF TMED2 CLIC1 RTN4 DDIT4 RTN1 PMP22 S1PR3 TMEM205 KLK10 ANKRD30A LY6K COL7A1 RPS16 VDAC2 CD79B MARCHF2 MED13 UQCRC1 IER2 UFD1 PLAAT3 DYNLT1 TMC8 PIM2 CIRSR DPT RCN1 GPRC5A ARPC4-TTLL3 LITAF COPS6 OFD1 KMT2E ARHGAP25 ANXA3 COL14A1 BEX3 NFIX FABP5 PERP TNFSF10 COL4A2 WDFY1 RPL32 UQCRQ CCDC85B CD47 EIF3H MPZL1 MDH2 CD9 MPG MATK SLBP STK17B IFIH1 NACA SFRP4 RCAN1 CDC42EP4 IGFBP6 CMIP VWF CCND3 EIF3G GATA3 SAMD9 PPIA PTGFRN TRAM1 PDLIM3 IL18BP PKN1 CNN2 PLAC9 LY9 LOX ST3GAL4 EIF3J MAP4K4 TNXB PCDH7 RPS27A MAP1B LAGE3 S100A2 S100A10 HSP90B1 RPS24 NR4A2 SPATS2L GPSM3 ARHGEF9 NID2 UBB RANBP1 INHBA TWSG1 RPL41 CD1E RPS23 TMEM123 KRT16 RPS15 MICAL2 INPP5D RNASEH2B MT-ATP8 HNRNPK GADD45B AHNAK RGS1 FABP7 CYP26B1 COL11A1 VMP1 LGALS3BP BBOX1 SF3B1 PPP6C SIAH2 RAB9A NR1H2 SCAF11 AEBP1 ROR2 SPAG16 RAB27B PAPPA ANKRD50 PTPN6 LSM2 IBTK ALDH2 BLVRB FOSL2 GPX4 COL1A1 FZD1 MUCL1 ARHGAP24 CD63 SOCS2 HACD2 CFD SNRPD3 POLD4 PLAU MBNL1 RALY KLF5 MMP9 DDAH2 ISG20 CLEC10A CRACR2B USP31 CD40 RASSF3 ITSN2 TGOLN2 DIO2 NICOL1 SLC12A2 STXBP5 IER3 STC1 ABCC1 MMP12 CTLA4 MGP RARRES1 CYP4Z1 HLA-DOA NTM CYB561A3 EIF3F TMED3 ID3 SAA2 CCL8 ZBP1 NDUFA3 ATP5PF SYPL1 BCAM RPL39L PFN2 GAS1 WBP2 PDZK1IP1 NUAK1 KCTD12 LGMN CFLAR NDUFB9 DDX17 TRIOBP PTEN ALDH3B2 MT-ND6 OAS1 USP36 HERPUD1 CALCRL PDGFRA MYH9 SAT1 LGALS1 CCN1 CD82 APLP2 LSP1 CCN4 RBBP4 TPD52 FSTL1 RPL37 SELENOP RPS28 CYRIB RHOA LMNA FAP RPL35A ITM2C CHMP3 NELFE ATP5MC2 ACTN1 VDAC1 SPON2 CSK ATG16L2 ADCYAP1 OAS2 GSTO1 CYSTM1 CDK6 TFAP2B PAK1 GBP2 CALM2 RSL1D1 AQP3 DUSP5 PARK7 PIAS1 RABGAP1 CDC42 LMAN1 ATOSA TBCA RNF5 ATP2A2 TFF1 RPL7A MRPS24 COPB1 SORBS2 ITGBL1 DNPH1 RPL27 IFRD1 RUNX2 BAMBI FBLN1 MAST4 RPL30 TIGIT ARHGAP17 DDX60L PSMA4 SERPINE2 GSTK1 COL6A1 PLSCR1 PPFIBP1 TUBA1B EIF3M FBL IL2RG HNRNPDL SYNE2 CAMK2N1 STK38 C1R CR2 S100P TAGAP LTB PMEPA1 EIF1B CALHM6 YAP1 CALU PPP1R14A RPL36A CLTB CNN3 KCNN4 NQO1 RPLP2 SDC1 COL9A3 APOL1 RNASEK ACADVL MAFB RPS8 VDR ARHGDIB XRN2 LCP2 GMPR CLMP FKBP8 ATP5F1A TGM2 AGTRAP S100A9 TRAPPC2 RPL23A PDLIM1 MBP CXCL13 NUCLEOLIN EEF1G TGFBR2 RESF1 POLR2J3 CXCL3 LAP3 GPBP1 ACTB HTRA3 RIPOR2 APEX1 HCST HNRNPH1 SF3B6 FGFR1 LSM7 IRF6 MOB1A HSPE1 SCRG1 MRPL47 TMA7 ZBTB20 ARLN COMMD7 KRT17 LY6E CD59 KLHDC7B GUK1 TPM3 RAB11A ARPC4 GOLGA4 CLDN7 CAST TYROBP HLA-DRB5 FLOT1 CST3 MDFI CTSB IKZF1 ACAP2 OLR1 LAT2 SPINT2 CLTC SLC5A3 KRT19 JPT1 MACF1 MFAP4 PTAFR TENT5A CANX UVRAG MDH1 USP9X PLEKHF1 GNB2 UBC TNF KRT5 CAV1 HSPB8 GDI2 QKI GSN AOPEP RBP5 GNB1 STK4 MT-CYB SSR1 CHMP1B ETS1 HLA-DQB1 CNDP2 FDFT1 MICOS10 BAG1 VGLL1 RPL17 MT-ND4 VCAM1 CNFN CD2AP NEXN IDO1 NME4 B4GALT1 CYP27A1 GIMAP4 PRKX LENG8 SLC25A3 GLUL OAS3 FCRL1 PLEKHB1 SERPINF1 DPYSL2 N4BP2L1 SEM1 PDK4 LOXL1 APP FLNB H2BC12 CLDN3 TUG1 RTF2
Column: 41467_2023_39996_MOESM5_ESM.xlsx-Supplementary_Data_12-Unnamed_2

Genes (1555): NAPSA BIN1 COL5A2 FDPS APOC1 TPR GPSM3 CYB561A3 BGN HTRA3 ANKRD44 VIM ORMDL2 FOSL2 ATP6V0E1 SSR4 FXYD5 COMMD1 ROGDI TSC2 ATG4B MEF2C POLR2L TOMM5 CX3CL1 DNAJC19 ANKRD36C ALPL ATP2B4 COPS9 RPL23 RPS7 S100B CCT5 COL18A1 RBM3 RNF187 EIF4H LRP2 CD52 SREBF1 CD24 EHBP1L1 ID3 SEPTIN7 SELENOW CTSS TALDO1 MFGE8 LDHB SDF2L1 MARCKSL1 PEBP1 EGFL6 PTGER3 GPNMB FKBP10 EDN2 EZR NIBAN3 CYBRD1 STOM LARP6 RPS25 COL15A1 POLR2J ABHD11 RARRES1 NUCB2 DDIT4 FCGR3A LRP1 MT-CO1 SLC25A5 FADS2 NDUFC2 RPN2 PPIB ACTA2 MT-ND3 FSCN1 ESR1 FRS2 IDO1 SMDT1 SP110 C19orf33 EVL COTL1 ACTB NDUFB9 LY6E TMEM259 HSPA5 NR2F2 RBM5 LAMC1 KRT18 PDE4D PTHLH ERH SMS LAMB2 TCL1A VWA1 SCIMP ELF5 ANKRD30A LAD1 SERPINF1 ATP5MF GAK JPT2 CD82 FCMR RPL37A ITGB5 COX7A2 SLPI UQCRB IL4I1 PHLDA2 SRI IDH1 POP7 RHOG COL16A1 MATN3 PABPC1 AFF3 MT-ND1 PRRX1 HPGDS AP2S1 CDKN2A FABP7 PLAAT4 RPL28 RBIS OAZ1 ANGPTL4 EDIL3 ITGAV BANK1 CDK10 DUSP1 RPL13 CTTN RIPOR2 NOVA1 RPL23A ALOX5 B4GALT1 KRT16 NAA20 XBP1 ATP6AP1 CANX TCIRG1 NID2 RPL3 CD63 PLD3 OAS1 UQCRHL CFH SRPK1 NCF1 KDR FN1 ALOX5AP RPLP0 CELF1 CYP51A1 PLAAT3 NUPR1 TMEM119 HSPA2 C1QA PSMB9 TXNIP MX1 TRIM22 APH1A ASCL1 SSH2 TGM2 SERPINB1 SRRM2 CA12 PFDN2 RPL4 CLDN4 KRT1 PSAP ABHD17A SLITRK6 PDCD4 ANXA5 GNG5 CD37 AKR7A3 PATJ SELENOH ZFP36L2 STAT3 MDFI COL5A1 ASAH1 CP CTSK IFRD1 TIMP1 HSP90B1 ZYX CD59 JUNB CALD1 KLK7 PLAU SEC61A1 NKTR MZT2A NTM UACA CPB1 CD72 IFITM3 CTSH SNRPC UQCRQ COA3 SEPHS2 ABRACL TNFAIP3 CTSF ITGA1 PYCARD FNDC1 TMEM150C NLRC5 C1QB TBCA PTPRC CIB1 HBB SLC5A3 MZT2B NDUFA3 TRH DCXR ARPC2 GNAS TXNDC11 IGFBP2 IRF8 RPL41 TMEM256 FOLR1 PARP15 PCSK1N FCRLA HLA-DPA1 ADAMTS2 COL4A2 PBX1 EMP3 CIITA PLXDC1 SDHAF3 PARP14 UTRN GATA3 TRIM38 DDT SRD5A3 ZBTB20 TAT PDAP1 C1QBP EPC1 VPREB3 NFKBIZ YWHAB MIA3 SUMO1 HMGB1 STK4 S100A13 EML4 SLC25A6 LPP CPXM2 FAM50A SUMO2 STK17A STXBP2 DCN PSMB8 COX6A1 ITGB2 EEF1D JMJD1C GM2A RIOK3 ANKRD28 SFRP1 RESF1 MED13L TRIP6 SKP1 FCER2 HMGN3 TRPS1 S100P RUNX2 CD79B RAC2 FKBP2 CXCL14 TUG1 FNDC3B ATP5F1E SNRNP70 RETN FAM107A OLFML3 CD1A PMEPA1 KLRC1 ZC3H11A COX17 CORO1A CDKN1B NAGK SGCE S100A4 LUC7L RGS19 MT-CO2 SCGB2A2 APOD ARMC8 CREB3L4 LGALS9 EGR1 FCN3 RPL8 PSMB10 KLK5 TRIM28 TSC22D2 PPDPF CILP RBM6 KRT5 VDAC3 HMCN1 IL2RG TIMP2 DNAJB1 CLDND1 N4BP2L2 HDAC10 SMIM22 APOBEC3G KLF5 MT-ND4L LNPEP CYB5R3 SYNM RPS17 CD99 TNC CTSL STX3 RUBCNL ACTG2 ERO1A MROH1 COL4A1 DIO2 MBNL1 FSTL1 FBXO32 ALDH9A1 S100A14 H2AC25 IRF1 REL LAMB3 UQCR10 CTSZ ITGA4 EMILIN1 BEX3 RALGAPA1 NIT2 SEM1 ID2 DUSP4 GLRX DNAJC12 EDF1 COL9A2 PDPN RHOT2 IGFBP4 RNF5 IRF6 KCNC2 OGT CCND1 ROMO1 FCER1A DBR1 VCAM1 LMBRD1 PPP1R14B SUSD3 LMO2 FASTK YWHAE NDUFS2 TMBIM6 ANP32A PARL NAA10 RPS13 PDGFRL PKP1 FCGBP UBE2A PLPP1 PALLD TAPBP TJP2 SPCS3 HNRNPA2B1 SH3BGRL GRN RARRES2 RPL30 RPS3 HEG1 VASP RPL18 CALU HM13 HLA-E PLAT CD38 RPS24 ZNF33A RNF19A NR4A2 RAB31 MUC1 NBL1 GCHFR LGALS8 C1orf162 GRB2 AKR1A1 CLIC1 FIBIN USP15 MRPS30 MLF2 SERP1 LAP3 SNRPE SCGB1D2 PREX1 CHD1 CLIC3 TUBB4B MAST4 CALML5 PKIB TOB1 RPS23 H2AJ PDIA3 ARSA MUCL1 DAZAP2 SRP19 FAM13B PAFAH1B3 HSPE1 HNRNPF SPP1 STRAP ARPC5 PCOLCE2 CMTM6 NGLY1 ATP6V1G1 EIF3E IFIT2 CYB5R1 CLTB RPS28 THBS1 NPM1 RPL38 SAMSN1 PMP22 TMSB4X PARD6B COL8A2 GGA1 ARHGEF1 DLX5 ZNF706 RPS2 FCGR2B LGALS3BP IFITM2 ODF2L LY86 CCL3L1 ANP32B SIGIRR TNRC6B GBP4 NPW FOXP3 BSG CTSA NPDC1 MYLK MTPN GADD45B RPL18A SNX10 HAPLN3 COL8A1 HYAL2 RHPN1 TMC5 KLF2 RPLP1 RBM39 GLUL EFNB2 ATP5MC1 LASP1 PRDX4 TRABD LSM2 CHPF APP NBEAL1 SLC3A2 CD40 FBL TMEM165 IER2 IFI35 KMT2E NASP KCNK1 ENAH PDLIM3 MT-ND2 ANTXR1 CR2 MORF4L1 RPL19 DCTPP1 FHL2 GTF2I MGRN1 CD44 PODXL HIGD2A KLK8 NR2F1 RPL29 WFDC2 LOXL2 HLA-DPB1 ARHGAP24 MT-ATP6 VIRMA PFN2 SERINC1 MYL9 H1-2 SRPRA NIN ATP6V1B1 RPS5 CLU LSP1 JCHAIN ELF3 PTPN6 MSMO1 CCR7 ZNF703 YPEL5 HLA-DOA HLA-DQB1 PLEK2 C1S MYDGF ISG15 PLPP3 SNCG IGFBP3 FCGR1A IL32 FCRL5 PIK3CB GJA1 CAMTA1 SEPTIN11 RPS27L TANC2 TAGLN2 MYL12A PI15 ZNF692 CCN1 EID1 RSRP1 TPM3 NDUFA6 DSP YWHAH ADAM19 COL1A2 HSPD1 BACH2 ANKRD10 MRPL14 CD207 ANKRD50 DDR1 FBLN1 SLC25A39 UBA52 LY9 POLB RPL14 APLP2 ADAM12 BAZ1B STEAP2 OLFML2B KNOP1 HDLBP NMRAL1 SLC25A37 RPS29 ARF5 HSP90AB1 FRMD6 CCL5 VOPP1 GRINA HLA-DRB1 SP100 NDUFS6 NME2 FOS MARCHF1 HES4 NPC1 ASH1L TYROBP ATM INHBA GLYATL2 SFRP2 RPL22 APOE HLA-F ALDH2 CCNL1 APRT MCTS1 PTGDS LAMP2 NFIA ADAM28 RALGPS2 S100A9 RPSA NR4A1 TMEM176A NFKBIA SYPL1 TFAP2B CXCR4 PGK1 RPL10 CAPN2 SGIP1 LDLRAD4 ATRX FRG1 MT1F ARPC1A MAP1LC3A GPBP1 TRIM29 C1QTNF6 TAF7 MDM2 EFEMP1 SPDEF NUB1 CDK5RAP3 ALCAM MT-CO3 CSNK1E CHRDL2 HTRA1 GRK2 UQCR11 EEF1G PFN1 GPX1 SUB1 PPP1R15A HLA-A FAIM CCNI MT1G PHGR1 SCCPDH CRTAP IDS WNT2 LTBP3 ATP6V0C STAT2 AGR3 ITM2A CTHRC1 COXFA4L2 WAS RAC1 PIP RACK1 SNX29 GREB1 PCBP1 BLVRA STARD10 HNRNPH1 HLA-DRB5 LAG3 FGFBP2 TPD52 BBLN TSPAN4 CD74 CD48 POLD4 UBXN1 RAN B2M HVCN1 POSTN CCL4L2 PLP2 KRT17 DYNLL1 VGLL1 HAVCR2 HEXIM1 OLFML2A RTN3 SOCS2 ATP5MG CCDC80 GPR18 TPM4 GAS6 PCM1 MT1E PALMD MARCO ASPH CSRP1 EPRS1 ARGLU1 FLT1 PLVAP SHISA5 NABP1 FAM3B COL1A1 ADAMTS12 CCN2 ECRG4 CKAP4 EMP2 CLEC11A SLC7A8 PRELP ARHGDIB NNMT TFF3 SAMD9L SH3BGRL3 SYTL3 RPS6 DSG3 RNASET2 UVRAG EIF3L RPL32 CD9 LITAF NDUFS5 TSPYL2 CHMP1B CEP70 IFIT1 LAPTM5 TBX3 ELF1 S100A6 PAPSS1 PDCD5 OPTN MYO9B PLXNA3 RPS3A TMEM131L DCPH1 H4C3 SLC44A4 GDI1 AHNAK SARAF STAT1 POLR2K EWSR1 ALDOA SLCO2A1 DEK STMN1 KDM6A FGL2 PLEKHB1 LAMTOR4 ILF2 GNB2 RPL11 TMSB10 CRABP2 TMEM184B MORC3 HLA-G S100A1 SLX9 SOCS1 CAST SEMA3F OXA1L OS9 DSTN IQGAP1 GSTM3 TMEM59 MVP SF3B1 LIMD2 ANGPTL2 SMYD3 CRABP1 HLA-DMB ESM1 RPL7A RPL5 IARS2 SWAP70 CHGB FUS AK1 FBLN2 COL10A1 TIMP3 AZGP1 CNFN RABAC1 FAM50B RCAN1 KRT19 PPM1K ARPC3 SLC40A1 S100A16 DHRS2 KRT6B PPP1R12A HSPA1A SELL ATOSA FABP3 BRK1 TMC6 MEGF6 GABARAP HSPB1 CXCL12 LMO4 EIF3H UBE2L6 EIF4G2 TMEM14A TUBB SPAG16 RBBP8 IGLL5 NFIX RRBP1 MX2 MSMB PRSS23 EPSTI1 LTB VCAN SYNGR2 RPL15 PRKX LAMB1 OGA RPS18 HLA-B DNASE2 STC1 MZB1 CD46 LENG8 IFI6 EIF2AK2 SAT1 ACTG1 COL12A1 TC2N TNFSF10 NDRG2 PRRC2C CD81 TUBA1B FNBP1 ELMO1 TYMP ASS1 NFKBID KRT7 GOLM1 PNPLA6 UGDH SERHL2 SLC44A1 EIF5A PRR4 DPT SERPING1 CTLA4 COX6C ARF4 HLA-DRA COL5A3 CENPX SYT1 SPARC CXCL13 RPS15 GLT8D2 MT2A IFIT3 RPS26 MYL6 COL6A2 DDAH2 TFF1 CLEC3B DDX5 ARHGAP15 MMP14 TSTD1 H2AZ1 PRSS8 FKBP11 IKBKB C1GALT1C1 MYC TTYH1 NUCKS1 MT-ATP8 ITGBL1 ATOX1 COX14 SLC38A1 CDH11 HSPG2 COPB2 LMAN1 SYNE2 GBP1 SLC2A3 MDK PDGFRB NDUFC1 CCL3 AREG CD79A ITGA11 LOX DBNL RPL36AL IGFBP5 CD19 ENG TMA7 LYSMD2 S100A2 LGALS1 COMMD7 CHI3L2 SLIT3 EFEMP2 DERL1 SYAP1 RPL26 KLK10 SKIL NREP NDUFAB1 SRD5A1 GPC1 RPL37 ETS1 LGALS3 PARP9 RBBP7 IFT122 STK17B ENY2 ITM2C RPL10A MT-ND5 PSME2 PNRC1 ZFP36 LAMP1 LYZ MACF1 RPL21 KDELR2 JPT1 NDUFA11 CEBPA EIF3K CAPN8 SLC25A3 IL13RA1 SF1 PTMA RBP7 HCLS1 CKLF CX3CR1 PARP1 ZNF331 EFHD1 NHERF1 TSPO ADSS2 DNAJC4 TGFBI GPC6 RSAD2 CD55 NTN4 RGS5 MYO6 CHPT1 TCIM LAPTM4B GUSB CNN2 MRC2 AQP3 KRT14 EPHX1 H3-3B DDX17 LCN2 REX1BD EEF2 ARFGAP1 COX7C CASP14 SELENOM PIM2 PRDX1 KIFC2 TFCP2L1 NOTCH3 GSTM1 RHOH PRDX2 SELENOS CXCL3 PCSK1 RPL17 TMEM176B CYBC1 DEGS2 MIA SEPTIN9 MMP2 SERPINA1 MARCKS RPLP2 EEF1B2 CCNL2 ATP5MC3 TNFRSF13B SIAH2 GRIA2 SFN C3 BTG1 BZW2 DOCK8 SLC11A1 RGS16 SLC39A1 PTMS GABRP PROM1 BTG2 GJB2 PARP10 ATP5ME RPS15A PDK1 MFAP4 ACADVL KLK6 RAB13 IFI27 ROPN1B RPL13A UBE2D2 AGR2 SEC11C COL6A1 UCP2 PODNL1 SEC11A THOP1 KAT6B SNRPD1 MAOB GYPC A2M CITED2 SRSF7 IFI44L CERS2 MIF MRPS22 GPAT4 LRRFIP2 SLC16A3 SCRG1 DAP3 DERL3 RO60 IGF2 ZFP36L1 DHCR24 ECM2 GAPDH HLA-DOB ECM1 SDC2 CRYAB TPI1 CAMK1D CGN PCOLCE CYBB TMEM243 POLR2F TAP1 CXCL10 CTSD SEPTIN6 WDR6 MFAP5 ATP5MJ ATP1B1 SEMA3C ZC3HAV1 RAB25 ITM2B MGST1 NQO1 CIRBP ARPC1B SNRPG PDE4B BNIP3 RERG SELENBP1 NFIB THBS2 PDLIM1 IVNS1ABP GRP TXN S100A11 CA2 LAT2 MGST3 SAA1 TAGLN ADAMTSL2 SRGN AEBP1 RNF213 RPL31 APOL1 HSBP1 FSIP1 RNMT MAGED2 FOSB BTF3 THUMPD1 RPL36A HIF1A RBPMS GCSH GPSM2 INTS1 RPS8 TMED2 D2HGDH SMAD1 PINK1 CHCHD2 LUM PLCG2 RNPS1 LAGE3 SOD3 RPS16 MYH9 DNPH1 DUSP2 MXRA8 CEMIP CCNP INPP5D EDEM3 PDZK1 ARHGAP25 VPS13C MRAS PKD1 PTP4A2 RPL12 SLC39A6 NUCLEOLIN KLK11 CD164 WASHC1 SNX2 ISLR SMARCB1 NAT1 NKG7 MMP11 KRTCAP3 SULF1 LAMC2 LAMA4 COL11A1 CCDC3 SLBP G6PD CREG1 TSC22D3 SERTAD4 STX7 CTSB MVD CYP1B1 CTSC THOC2 ARHGEF9 PDGFRA NRN1 HSP90AA1 FABP5 BRD2 NR1H3 SDC1 RASGEF1B UBC PTGES3 MXRA5 SORBS2 TPRG1 ACTR2 MAP3K8 VMP1 RPS27 DST ST13 CALHM6 C11orf58 POU2F2 SERPINB5 NEDD8 TMEM154 CXCL16 PLPBP HLA-C ADIRF EIF1 EIF4EBP1 LCP1 IGFBP7 A1BG GBP5 CD53 IL6ST ATP5MK SGK1 RPL39 PTP4A3 TMED9 FAM167B TACSTD2 H3-3A ZRANB2 FGD2 RPL35A TPT1 SERPINB6 HNRNPA1 MYL12B MT-ND6 JAK1 MRPL36 S100A8 CFD YBX3 COL6A3 SLC7A2 PARN LBH SHANK3 COL3A1 CD69 IL4R RALBP1 PLAUR CLDN3 SLC38A2 SFRP4 EN1 PLXDC2 AGRN SQSTM1 ANXA8L1 ZKSCAN1 HMGN2 TPM2 CXCL9 NDUFB1 WARS1 SF3B4 ANXA6 RPL36 ID1 NOP53 RPL9 FBXO2 LTF BST2 MS4A1 MT-ND4 GPR183 RPS14 JUN ITSN2 EDNRB RPS4X TKT PTPRCAP SESN3 TUBA1A SERPINH1 ACSL1 HLA-DMA PIEZO1 SERPINE1 FXYD3 SCUBE2 LRRC15 QSOX1 MIEN1 YWHAQ BMP1 OAS3 MRPS6 FTL KAT8 TRIQK WASL EEF1A1 ARID5B NICOL1 LUC7L3 TMEM45A YWHAZ CERCAM MT-CYB FIS1 KRT23 HLA-DQA2 CD22 SOD2 GZMH TNFRSF14 RSL1D1 SCAF11 HMGN1 PLTP OLR1 TNFSF13B CDH3 THY1 TM4SF1 ANAPC11 RPS12 DNAJC15 TMEM213 CFB RPS27A SDC4 SCO2 PAM KIAA0040 SCD RSU1 RPS21 RCN3 KCNJ3 KRT81 ACAP1 GSTP1 SELENOP NAA38 EIF3D REEP3 IRF7 TMEM248 RPS19 UBL5 MMP7 CNBP ITPRIPL2 LTBP2 LRG1 ATP6V0B XCL1 VTCN1 KRT8 CYB5A ACAP2 ATP5MC2 LMAN2 TCF4 TAX1BP1 JAG2 MYCBP2 MGP HNRNPU ISG20 HEBP2 CD83 PPP1R16B SDCBP ATP5PF SYCE1L SOX4 PLEC SNORC CNPY3 RPS9 KRT15 NET1 WSB1 BLVRB TNF FCHSD2 SRP14 CCT2 GZMK ARF1 CAPG USP36 PRKACB GAS1 NHERF2 GPCPD1 XAF1 H2AX SMIM14 ASPN FAU OST4 MYH11 GOLPH3 SOX18 C1R SMOC2 AR CRISPLD2 IFITM1 PSME1 INSR HLA-DQA1 LGMN KLF6 NR3C1 PTX3 DCLK1 RPS10 SULF2 PPP1R1B IL16 NENF CCDC102B FBN1 FAP NACA
Column: 41467_2023_39996_MOESM5_ESM.xlsx-Supplementary_Data_13-Unnamed_2

Paper: PMC10361985
